Paper: PMC8221307
Source: Rummagene, which extracts columns of genes from supplementary tables. Genes are given as human symbols even where the study used another organism, and not in the table's order.

Column: aging-13-203182-s002.xlsx-Sheet1-Supplementary_Table_1_oPPOSUM_output
Caption: enriched in the promoters of these genes, including YY1 and ZEB1 (Figure 4A and **Supplementary Table 1**)
Genes (64): ARID3A, CEBPA, CREB1, CTCF, E2F1, EBF1, ELF5, ELK1, ELK4, ESR1, ESR2, FEV, FOXA1, FOXD1, FOXF2, FOXI1, FOXO3, GABPA, HINFP, HLF, HNF1A, HNF1B, HNF4A, HOXA5, INSM1, IRF1, IRF2, JUN, MAX, MEF2A, NFATC2, NFE2L2, NFIL3, NFKB1, NFYA, NHLH1, NKX3-1, NR2F1, NR3C1, NR4A2, PBX1, PLAG1, PPARG, REL, RELA, REST, RREB1, RUNX1, SOX9, SP1, SPI1, SPIB, SRF, SRY, STAT1, TBP, TBXT, TEAD1, TF, TP53, USF1, YY1, ZEB1, ZNF354C
